Source: Rummagene, which extracts columns of genes from supplementary tables. Genes are given as human symbols even where the study used another organism, and not in the table's order.

Genes (6): ACAN, COL10A1, COL1A1, COL2A1, PSMB4, SOX9
Column: Table1.DOCX-0-Gene
Caption: Click here for additional data file

Paper: PMC8831898
